Paper: PMC11465178 (part 2 of 2)
Gene lists read by software from the paper's tables and supplementary files (Rummagene). Names were converted to human gene symbols, whatever the organism studied; row order is not kept.

Column: mmc7.xlsx-FisherP_0_05-Supplemental_table_7_All_URs_in_BCC_GSE58375_D2_p_0_05
Genes (481): ID1, TXNIP, CTF1, FCGRT, CTSF, EGR4, PIM1, SLC8A1, ASPA, DCC, LPAR1, CTDNEP1, PIGR, FOXO3, GAD1, TMPRSS4, PMP22, CST6, MEF2D, PURA, MMP12, CCR1, CSF3, FANCL, STX3, MGLL, MAPK8, MMP8, SLPI, SPN, RASA2, IL16, CYB5A, DHH, NR2F1, ADH1B, FBXO4, MAS1, KIF4A, SIRT1, INS, MAP1B, PPBP, PCSK1, SNPH, ANGPTL1, SPAG9, ENPP2, RXRB, DVL1, TGFB2, RAD51AP1, PI4K2A, NPHS1, MYH11, ASH2L, RPL10, SOX4, PTGES, ELN, SLC12A2, LIPH, ANLN, MUTYH, CDH3, UBE2I, EBF1, SUCLG2, SREBF1, DPT, OMD, FOXO1, TREM2, SYK, PLAUR, PLK3, PPARGC1A, CD80, SEC16B, PRKCG, KLF4, C2, KRT16, LIFR, PPP5C, NINL, SVIL, PHLPP1, LHX2, RECK, WWTR1, PTPN13, KLF8, PPARGC1B, NDRG2, HCK, STC2, SHC2, CDC6, FANCI, ZG16B, COL9A2, KDM3A, NID1, PTCH1, ALDH2, CDK2, CALCB, FANCB, FN1, SNX6, CD24, GRK2, HNMT, MSR1, TGS1, CTNNBIP1, CYSLTR1, SLC2A4, SIGLEC10, C1orf21, PPP2CA, TCF7, COL10A1, CDC25C, CFH, PPP1R12B, SCN1A, CSF2, RELA, FEZ1, INHBE, CENPF, NPY1R, APOD, FCGR1A, BRD8, PGRMC2, AKT1, CSNK1A1L, MMP3, GAMT, VCAN, TNFRSF1B, MPZ, PTEN, AR, TMEM47, MAP3K8, FBXL12, IHH, CYP21A2, IAPP, RSPO2, NOS1, IL17A, CYP4B1, GALM, MYH9, MCM6, DTL, PTGIS, NR2F2, FOXA1, PPIA, NCOA6, IL9, TNS3, ADRB1, SNAP25, MAP3K6, CDCA7, TNNT2, TNFRSF10C, GJB2, MAPK9, FCER1A, TUBA3E, SLC11A1, FAM110A, BUB1B, CDK3, GLRX2, BEST1, THAP1, MMP10, MAPK7, AMPH, RCOR1, CDCA8, SOSTDC1, NDFIP2, PLA2G4A, CAMKK2, NFIC, CTNNB1, BLVRA, OLR1, ZCCHC24, CMA1, CLU, UCP3, ABCC9, SYN3, SPDEF, FOS, RXRA, RAF1, MPO, QRFP, FOXD3, CLEC3B, GPHA2, STK39, RGN, EPOR, OXR1, PRRX1, MSX1, SLC4A3, ORC1, FTH1, AKT2, EHMT2, SUFU, CCL3, FHL2, CHAF1B, ETV4, CCL28, IL19, TMOD1, PKM, PTPN5, HMGCS2, DHCR24, SCN9A, CYP2J2, PZP, CNTFR, VRK1, PLXNA4, ELK1, LILRB1, RRM2, ADORA2A, RSL1D1, ABCC1, MAPK3, SPP1, UBE2C, CACNA1B, NCOR2, PTPRD, CD1C, IL21R, TAB1, TLR4, LGALS3, ATP1A2, IL7, NMU, EXO1, TIGIT, THRB, NKX6-1, FST, VRK2, CAT, ACKR1, PLAU, RPA1, FANCD2, SGO1, TERT, DDX21, IL22RA1, EDAR, FBLN1, CYBRD1, INTS6, HDAC9, ZNF652, CTSB, P2RY14, CLSPN, SH2B1, KCTD11, FERMT1, ITGA4, BACH1, GFI1, GLI2, PPM1A, TGFB1, LDB1, TFG, IGF2, IGFBP2, SOX10, NFATC2, EMX2, ACADSB, PRKG1, IL4R, GJB6, CNTF, SERPINF2, MTMR3, PLEK, MCM7, PTCH2, NR2E3, TSHB, INSR, ACACB, KCNJ12, GTSE1, NCALD, UNC13B, CDK2AP1, AKAP7, PHLPP2, CCR9, TACC3, RAD21, MAOB, CYB5B, SCN2A, CPEB1, DLK1, CLEC2B, PLAGL1, ADAMTS5, AGTR1, CLCF1, CYP2C9, MAPKAPK2, SORL1, CDX2, A2M, DLX2, C7, KIF7, ADAM9, GPRC5C, PCK1, CHFR, CR1, CCNB1, THRSP, SBDS, CFD, PHYHIPL, EFEMP2, ETV5, AKR1C3, KAT6A, MZF1, MRTFB, IL6, KLK2, CCL7, CYP3A5, BUB1, MIPOL1, PLIN2, BRIP1, SPHK1, MAPK15, MEF2A, RORA, CAMKK1, TBX1, SV2A, CHGA, AQP1, LPIN1, IQSEC1, SLC3A2, PDK4, NETO2, KCNK9, NRL, XCR1, CDON, SMAD3, IL20RB, NR0B2, KCNA1, PDPK1, INCENP, TFAP2B, MYC, FOXP3, JDP2, BDNF, PAK1, GPD1, COL5A1, RSPO4, PPP1CA, BLK, DLGAP5, NEFH, MICA, F13A1, ETFA, FLNC, HELLS, MED1, PPP2CB, NCOA2, ISL2, IRAK3, CEP55, S100A2, PRKAA1, PIR, SFTPB, SNCA, ADRA2A, ADD3, NOX4, MRTFA, HHIP, LRP8, DCLK1, LSP1, UBE2T, MMP25, FOSL1, ACE2, ZNF175, DES, KNL1, C2CD2, FBXW2, ARRB2, POU2F2, MDK, JAK3, PTGS1, NLRC4, GOPC, LGR5, CFTR, UHRF1, BCL2A1, EEF2K, TGFBR3, RGMA, FOXM1, FOXC2, KDM7A, TOP2A, ACTC1, CEBPA, MGST1, NDC80, CSF3R, ELOVL5, ALK, ACAT1, ITGB1, HOPX, SLC2A4RG, GBX2, CHMP4C, TNFRSF18, CRYAB, SKP2, CDK1, TUBB3, ZAP70, GATA6, NCOA4, MELK, AOX1, HMGCS1, ULK3

Column: mmc9.xlsx-FisherP0_05-Unnamed_8
Genes (561): LYN, FGF6, FGF1, WNT3, HLA-DQB1, MYD88, DCX, WNT2B, CABLES1, IRF8, IL4R, IL1B, PYGO1, EDN1, ATP1B1, SPI1, EFNA4, DCT, CD33, TGM2, CSF1, PTPRS, AGAP2, ITGA4, ITGAM, WNT11, GCH1, WNT8B, CD80, PLXNA4, BMPR1B, ACTA2, CD5, SPRY1, HLA-B, FGF20, TRIM63, IRAK1, IKBKE, WNT7B, CAV2, TJP1, FABP4, CCDC6, ITK, DVL2, PLAU, TLR3, NRG4, ACKR3, C3AR1, UHRF1, APOBEC3G, VEGFA, LCK, ITGB7, EPB41L4B, MICB, SOCS1, EREG, COP1, ALOX5, CCR5, CXCL10, SIRPA, HOXB6, BMPR1A, BMP7, NFAT5, MMP9, NOX4, CD274, KRT18, ICAM1, CD14, CYFIP2, SDC1, FBLN5, TRAF2, WNT10A, S1PR1, VAC14, MAPK8, MMP3, ANGPT1, CTLA4, NTRK2, ZNF652, CHRM1, CCR1, ITGAL, IL17RD, CCR4, DVL1, CYBB, PTGER3, SELL, PLXNA2, HK2, NR4A2, FGF8, LY96, PTPN11, CXCL13, WFS1, DYNLRB1, MAPT, KIT, CASP5, DOCK2, CYP2B6, CFL2, NCOA4, PDGFA, TGFBR3, DSG1, LCP1, SOX6, PTCRA, WNT3A, NPY1R, LATS2, ZAP70, DPYD, FMOD, NCOA3, SEMA6D, WAS, TNFRSF8, NRXN1, IL19, TLE1, CD40, HOOK3, LAMC3, BTC, FGF7, MAPK1, NFKB2, ITGAX, ADCY2, ACACB, TNFRSF10A, PDGFC, FOXI1, FCER1G, IRF3, ARVCF, EDAR, LRIG1, CD8A, VCAM1, WNT7A, TTBK1, CYBA, SLC2A2, GPX1, HLA-DMA, CRIM1, GALR1, TLR5, NCF4, CFTR, TNFSF13B, NOX1, FGF17, FADD, DNAJB4, CEBPA, PGF, NPY5R, CREB5, NLGN1, CISH, MASP2, IRF9, SLC12A2, TFF3, DUSP18, TLR4, NTF4, IL22, WNT10B, ACVR1, ANGPT2, COL6A2, NKX2-1, RSPO3, HPSE2, FTH1, S100A9, RIPK1, FGF9, KLRK1, CLDN5, WNT5B, CCL22, TGFA, TLR6, DHX58, CNN1, CCL3L1, NRG3, FGF22, IFNG, PLCD4, PDCD4, STAT5A, LCP2, FGF18, FANCC, FHOD3, EFNA5, CARD18, WNT4, NID1, ALOX5AP, FASLG, LRIG3, LATS1, SPTBN1, VEGFB, MAP3K14, PRKCD, SEMA3A, EHMT1, POLR2A, ITGAD, IL15RA, TAP1, VAV1, HLA-DPA1, EFNA1, CCL1, COL6A3, TXK, NPNT, WNT16, AREG, APLNR, P2RY4, LTB, SPDEF, ACP3, STMN2, CCL2, SLIT2, RIPK3, HCK, OXGR1, PVR, IL2RG, MIF, DSTN, BHLHE41, IRF5, FPR3, CXCL2, ADH1A, TRADD, MCL1, PTPRE, PROX1, NGF, PDE6A, TNFSF14, TCF4, TLR9, FOXP3, HMGB1, PTPRK, ZNF175, FLT3LG, CAMP, IL2RB, NTF3, IL21R, DLX3, TNFSF10, BDNF, CHRM3, FGF5, STAT1, CCL18, CIITA, C3, BCL9, OLR1, IL27RA, HP, TNFRSF1A, HLX, CASP8, TOB1, IL27, SLIT1, CASP4, BMP2, SEMA5A, SIX5, TP53, PRKCQ, NFIA, HLA-DMB, IFNA1, SLIT3, CAMK4, MAVS, PLEK, HGF, FABP7, BCL2L2, TNFSF8, RXRB, MAP2K7, IGF1, MAP1A, ADCY8, FCGR3A, CD4, SCNN1B, FGF2, EFNB2, CLCF1, TJP2, KITLG, FGF3, PTPN3, CTSB, EFNA3, DSP, LEP, LRP4, TICAM1, PIM2, RFX5, PLCB2, NCOR2, CCL16, SH2D2A, INS, FGF4, EFNB3, FGF23, GRIK2, TRAF1, CBL, FGF21, NR4A1, NOD2, HAND2, POU2AF1, RELB, PTPN22, TYK2, SMAD9, AGTR1, SH3GLB1, CD48, OCLN, PTPRJ, MYOCD, CCL19, ADAM10, SFRP1, CCL13, ICAM5, TFRC, CSF3R, AP2M1, SLC11A1, PLAUR, CCR2, NRG1, ITGB2, TNF, IRAK4, CEP55, MECP2, ERG, TLR7, CCL20, LINGO1, CCL3, STXBP2, EFNA2, SERPINB5, TNFSF4, CCL17, SLC2A4, TNC, COL6A1, VEGFC, ABCB1, TICAM2, ANXA1, CXCL12, WNT9A, SH2D1A, MYL9, STING1, SEMA3B, IL12B, TREM2, PDGFD, CHMP4C, PKP2, PNPLA3, CSF3, LIPE, ACTG2, IL20, AGER, TET1, FZD4, CXCL9, NTSR1, ICAM3, ZBP1, PSTPIP1, HLA-A, KRT10, TIGIT, BTK, TLR8, S100A8, F8, IL12A, SLC25A4, NFIC, FCGR1A, KRT7, KMT2B, IL23A, TLR1, ANGPT4, ZNF503, TG, HIF1A, CEACAM1, BCL2A1, ETV4, MAP2K1, FBLN1, CD86, CSF2RA, SORBS2, PODXL, PDGFB, SOX10, SPIB, IGF2, STXBP1, CXCR4, CBLL1, TLR10, EGF, NOG, RAP1GAP, JAK2, MAP2, HCLS1, TNFRSF10B, NPR3, NPR1, SNAI1, CTNND1, TLR2, IL24, CCL4, BTRC, CAV1, DOK2, ABCC8, NR2F2, FYN, NRG2, CD163, CNTF, ROS1, SMURF1, FGF10, RECK, PIM1, GFRA3, TNS3, ELN, MSR1, TESK2, MARK1, NOTCH4, FGF16, RASSF1, PARD3, KLK1, HLA-C, MVP, RHOH, COL4A6, MEOX2, VIPR1, TNFSF13, SULF1, HLA-DQA2, SCD, WNT8A, LGR4, IL3RA, CSF1R, IL21, FGF19, GLRB, MAP4K1, CTNNB1, WNT1, RIPK2, TGFB2, EPGN, SYK, VEGFD, IL7, WNT9B, CCL8, GPC1, YAP1, ICAM4, CD28, MICA, STUB1, IRF1, SIM1, TNFSF15, RAPGEF4, CARD11, JAK1, GAL, AKR1B1, MGLL, SIRT6, CSF2, KRT8, CCL5, NDRG2, WNT6, ADAM12, TP63, IDO1, LYZ, MGP, IL2, KLF5, IKBKB, EBF1, NOTCH1, LGR5, SMAD5, JAK3, RSPO2, PPP2CA, CD74, CTBP1

Column: mmc10.xlsx-FisherP0_05-Unnamed_8
Genes (900): HLA-DPA1, CXCR3, AR, MAPK9, NGF, RSL1D1, LTBR, ARHGEF26, FZD7, MSR1, MAPK14, SNAI1, RNF216, PDE6A, SVIL, RASGRP2, IL12A, BMP8B, CCL22, PTEN, RSPO3, NUAK1, PTPRA, SOSTDC1, DSTN, ATP1B1, CD79B, LEPR, CXCL11, RAPGEF1, ZNF652, HLA-DMB, AMHR2, CCL16, IL2RA, F8, DCN, SIM1, RASGEF1A, CTNNBIP1, CAMK2G, TLR10, EPHB2, SIAH2, PTPN5, TTBK1, CD4, CSK, FCGR1A, GPX1, MARK1, FASLG, PTK2, TLR4, ACTG2, TFF3, CSF2, SDC1, PTPN12, IL12RB2, ICAM5, GFI1, BMPR1A, SNN, NR2C2, SEPHS1, KRT18, SLC11A1, GAK, BLM, ADCY8, NUMB, MMP25, MMS19, ARVCF, ROCK1, EBI3, NR0B1, CTNND2, TLR3, CFI, ICAM1, FOXI1, POU2F1, CST6, SARM1, TRIM63, KLRK1, PLAU, KRT14, GATA1, IRF3, CPAP, BCL2A1, IL2RB, TDG, STAP1, ROR2, EDAR, ACKR3, ERG, NPY5R, ERN1, FCGR3A, ZFAND5, CSF3R, PRKCD, BCAR1, TRAF2, DOCK9, LTB, LINGO1, DCTN1, SERPINA1, MPG, CYBB, IL18BP, C2, ELP1, CCL20, ATP6AP1, TFRC, FAS, SOX3, TBL1Y, PLEKHG4B, HK2, ICAM3, IL9, IRAK1, SERPINF2, KDM4A, IL12B, SFRP2, GRK2, ECSIT, CTSS, IFNA1, EFNB2, TIGIT, CFLAR, SPHK1, WNT6, PTPRO, DLC1, TREM2, PSMB8, EYA1, VCAM1, TNFRSF10A, FGFR3, RNASE2, ZBP1, ALOX5AP, RGS6, PSPN, FBLN5, ARHGDIG, GFRA3, HSP90B1, CCL17, LTA, LIF, MAP3K1, NCOA4, TNFRSF21, FADD, PTPN13, TLR1, S100A9, CCL3L1, FZD9, YBX3, NOD2, TICAM1, DUSP26, AGTR1, DSG1, SIRT6, CDC42SE1, PORCN, RHOA, CD163, SH3GLB1, SIKE1, BCL3, DYNLRB1, IGFBP7, CYLD, WNT11, CAMK2B, NECTIN1, IL5RA, TLR7, CCL1, GATA3, CUL1, FGA, CTDNEP1, DNER, ANO9, STAT3, RWDD3, CBLB, CLDN5, NR0B2, RXRB, IL20RA, VEPH1, ING1, CFL2, MYD88, RARG, OSMR, ESRRB, EGR4, TET1, MIF, GCH1, CREB5, DNM2, SEMA3A, HLA-E, SPDEF, TNFSF15, CCR2, IRF7, CBY1, EIF2AK2, NRXN1, PPIB, PELI2, STRN, PRKCH, CFH, POU2AF1, USP31, SCD, MFAP5, ICMT, STOML2, BMPR1B, CD28, ADAM17, HLA-DQB1, CCL3, CXCL8, ADRA1A, TNFRSF1B, MAP2K1, SPIB, IRF5, ZFP91, RIGI, MCOLN3, MUSK, LGALS3, TMPRSS4, RABAC1, MATK, MAPK6, MEOX2, PIAS3, TLR9, LCP1, PTPRS, NLGN1, MAS1, EGFR, BMF, CHD8, PTPRU, TNFSF14, CCN6, HCK, RARA, NAMPT, ERBB4, APEX1, RACK1, IL18, TNF, CAMK4, C3, RBX1, STAT6, PRKG1, SOCS6, IL1R1, IGF1R, KAT6A, SATB2, GMPS, CD8A, SLC12A2, POU4F3, PPIA, LOX, MAN2A1, SOCS1, PTK2B, AHR, RELT, IL10RA, FOXA2, ITGAM, PELI3, BMP7, PRDM1, STAT2, CCL13, IRAK1BP1, TNFSF4, MGLL, USF1, ADAM10, SEMA3B, CD14, ANAPC2, ABCB1, UFD1, CCL19, NUAK2, KRT10, PIK3R3, C3AR1, PLA2G4A, SH3RF1, MAP3K7, RORA, HLA-B, S100A11, PTPRD, CXCL2, DHX58, MNAT1, FOXC1, EGF, EGLN2, ELANE, IGFBP1, IL27, HSPA14, RUNX3, IL31RA, TRAF6, ZFP36, MAPK1, SOX10, TLE1, FGFBP1, CCR1, CSNK1A1L, CSF1, ETV1, FTH1, CSF3, IKBKG, CHEK1, CFTR, MAPKAPK5, FZD4, WNT10A, DLX5, CCL18, NLRX1, SH2B1, NF1, ETV2, NFKB2, IL6ST, TRPM7, ADAM12, ITGA5, LCK, CAV2, CSF2RA, LOXL3, FBXO11, LYN, TNFSF11, IRF9, VAC14, HMGB1, PRL, SLC34A2, BAG4, DVL1, BMP6, BCAP31, LAT, IL19, DPYD, CD38, FOXD3, USP10, CDK5, PNPLA3, SPN, ICAM2, SAFB, SLC2A2, SHC1, SCNN1B, DCX, CNN1, ADRA1B, FCER1G, IL27RA, RAC2, CARD18, CIITA, TNFRSF25, CXCL10, CD247, IL20RB, KDM3A, TBL1X, CASP8AP2, SLC2A4, VIPR1, PRKAA1, GRK5, VRK1, FOXE1, FRS2, MAPK8, TESK2, IFNG, GDF6, NR2F2, ACVR1, PF4, STUB1, TRAF3, DHX9, MYC, HMBOX1, N4BP1, MAVS, RFX5, FOXO1, OSM, UHRF1, FLT3, PTPN6, PRKCQ, SH2D1A, CD79A, FZD10, TLX1, SERPINA3, GSN, CD40, IFNLR1, DACT1, MAP2K2, EBF1, NPR1, STAT5A, GIT1, WNT4, MYL9, HLA-A, PPP2R5C, IFNGR2, PLAAT3, ALOX5, CBLC, SOCS5, IL23A, GNAI2, RIPK2, JAK3, NFIC, LTBP2, VIPR2, CEP55, TLR8, SPTBN1, PTPN2, TNS3, ZNF175, IGFBP4, HLA-F, PPP1CA, PIK3AP1, APELA, TNFRSF11A, FOXP3, XIAP, SELL, KMT2A, EFNB3, CD80, KDM7A, CD86, SP2, STAT1, CASP5, PPP2CB, MICB, CD74, ACTA2, SFTPA1, PAG1, MOV10, APOBEC3G, EPB41L4B, FPR2, IFIH1, OLR1, LGR5, NRIP1, LRP4, IL9R, CHKA, FZD8, PIDD1, GRN, AGAP2, BCL9, FAM20C, CXCR5, SPP1, SH3KBP1, IL15RA, TP53BP2, ACP1, IFI16, MAP4K1, SFRP4, AMER1, FZD6, CCR5, INHBC, ABCC8, GAL, HSPB8, CABLES1, HPN, NLK, DYRK1A, CARD9, KDM1A, FPR3, CARD11, HLA-DMA, NRAS, TNFRSF10B, CCL2, RELB, HSPG2, CTSB, KDM6A, POLR2A, CD3E, GSK3A, HRH2, IL15, SLIT1, FABP7, ZAP70, SIRT7, VAV1, PRKDC, CDC14A, WLS, IL3, BCL2, SOX17, BSG, POLR1H, LGALS9, PIK3CA, STMN2, SALL4, STRN4, SMAD1, TRIM24, IFNGR1, BRMS1, CEBPA, PPP1CC, IL3RA, PLXNA2, P2RY6, ADCY2, IL6, ITGB1, PTPN22, MED23, EP300, DUSP1, NIN, SEMA5A, KRT7, CXCL9, KMT2B, HLA-DQA2, PARD3, FN1, HOOK1, GRK3, BTK, CXCR4, IL21R, FLT1, NEK2, IBSP, ALK, CD19, PEBP1, LGR4, CDKN2AIP, MASP2, TLR2, NOX4, TJP1, MAPK3, TNFSF8, TGM2, HLA-G, TNFAIP3, TANK, NFAT5, NFKBIA, MICA, IFNAR2, TRADD, PLEK, GADD45GIP1, PYGO1, IL34, LTK, PPM1F, PLXNA4, TAP1, NPPA, FHIT, BCORL1, PRKG2, ESRRG, MAP3K4, TRPV6, DDX5, NOXA1, TIMP3, RND1, PKM, PDGFRB, FANCC, DLL4, WNT16, IL1B, ZMIZ1, CD33, PAX6, MIER1, IL4R, ACVR2A, HLX, RELA, IL10, WNK2, CCL14, DTX4, SOX4, CSNK1E, BMP8A, ISG15, FYN, SH3BGRL3, GRHL2, BDNF, FGFR4, IFTAP, HDAC2, IRF8, DOK1, TP53RK, GPC3, RHOB, RHOH, BMP10, STXBP2, AVPR1A, PTPRM, SMG1, HSPB1, HOOK3, DCT, DOK4, MC1R, STAM2, NPR3, CD82, STK4, ICAM4, PERP, CYBA, IL4, CBX7, PAF1, CBL, NCF4, SOCS3, PELP1, PDE3B, ARAF, JAK1, IL2, PCSK7, PARP1, NFKB1, NOTCH1, KIT, CSF2RB, IL21, TYK2, CX3CL1, HSPA4, CISH, RASSF5, PZP, YAP1, PVR, WNT1, TLR5, JAK2, FERMT3, TYROBP, SERPINB5, SIX5, CEACAM1, TNFSF13B, P2RX5, STING1, CD244, TICAM2, MAP3K8, NDRG2, SORBS2, BMP2, IL1A, RAP1GAP, MAP2K4, PLK2, BMPR2, S100A8, IL1RN, CFB, RUNX1, ADRB2, ADH1A, IL10RB, IL2RG, THRA, CHMP4C, CXCL1, CTLA4, PYCARD, TNFSF13, SLIT2, CD48, CYP2B6, TNFRSF1A, CD40LG, CTNNA2, SERPINB9, TXK, MMP12, LIPE, PIAS4, RALBP1, CHEK2, PODXL, MAP3K14, PPP2CA, BCL2L1, NCOA2, FASN, PTCRA, FHOD3, MAP1A, TLR6, LYZ, GNRHR, TAL1, ANGPT2, CD274, UBASH3B, HIPK3, HNRNPU, SFRP1, EPHA4, IFNL1, TEC, CDC73, RIPK3, CTSH, DUSP22, ELN, ITK, FCER2, LY96, AURKB, IRAK4, IL23R, PTGS2, CYB5B, PSMA2, GRIK2, TXN, PLK1, CCL8, PPP2R1B, MERTK, PIGU, IFNB1, ACACB, UMOD, CRKL, ITGB1BP1, PTK7, PKP2, CCR4, TCF20, SQSTM1, CDK2, ACP3, IL7R, RIPK1, TSPAN33, BMP4, RB1, HLA-C, NOS3, GLRB, MAP3K3, IL22RA1, IL12RB1, WASF3, NTRK2, FABP4, CCL5, BAMBI, CCDC6, CNTFR, CCR7, OCLN, SIX1, CCN1, TP63, IL13RA1, PPP1R13L, FRZB, PPP2R2B, HGFAC, WFS1, IKBKB, HAND2, NFIX, MAPK10, GPX4, CDK1, DAXX, TACR1, TOB1, NCBP1, RET, GSK3B, NOG, IL13, GNGT1, TNFSF10, ERBB3, AKR1B1, NPY1R, MAP2, TG, ELF5, CCL4, CEBPB, IRF1, CTSL, TIRAP, FEV, TNFRSF14, HCLS1, IL7, ATM, CASP8, SRC, CRP, CRK, SOD2, CXCL13, SEMA7A, CALR
